Paper: PMC2795888
Gene lists read by software from the paper's tables and supplementary files (Rummagene). Names were converted to human gene symbols, whatever the organism studied; row order is not kept.

Column: 1753-6561-3-S7-S116.nxml--Unnamed_3
Caption: The association tests showed that a few SNPs within genes PRDM**1**  SNPs associated significantly with the qualitative MetS corrected for medication use (4 exams of offspring cohort and 1 exam of generation 3 cohort data)HugoPRDM16CETPPTHB1PAPPAFBN3
Genes (5): BBS9 PRDM16 PAPPA CETP FBN3
